Paper: PMC6912054
Gene lists read by software from the paper's tables and supplementary files (Rummagene). Names were converted to human gene symbols, whatever the organism studied; row order is not kept.

Column: CAM4-8-7705-s004.xlsx-Supp_table_S1_PDX_patients-Tumor
Caption: has been reported in our previous publication.20 Patient clinical characteristics are provided in Table **S1**  Click here for additional data file
Genes (29): CHRNA7 CCNP TMEM60 GRM7 CLPSL1 RASL12 DLX6 HLA-DMB ALPK3 SLC7A9 PAPLN SLC13A4 NFYA IGF2BP1 GPX3 IGFL2 MAT1A CATSPERT TCF4 CYSRT1 TRPV6 TIMD4 POU5F1B MMP17 NETO2 NKAIN4 CPVL CCK SLC29A4

Column: CAM4-8-7705-s004.xlsx-Supp_table_S3_MiaPaCa2vsPANC1-Unnamed_1
Caption: has been reported in our previous publication.20 Patient clinical characteristics are provided in Table **S1**  Click here for additional data file
Genes (47): MMP2 ALDH1A1 ICAM1 SLFN11 PPL HOXC10 GRAMD1B VWA1 RGS5 ARID1B IGF2BP1 CRACR2B SLFN13 COL1A2 RGS4 ANPEP LDHB HMGA2 DKK3 CARD16 SH3BGRL AKR1C1 SORL1 TP63 BASP1 NID1 CAVIN2 CACNA1H CES1 RIPOR3 PRND AGR2 GABRB3 TPRG1 RYR1 KLK6 SLIT3 TSPYL5 AKR1C2 EHF QNG1 CRABP2 CA8 PREX1 THNSL2 ZNF365 B3GNT7

Column: CAM4-8-7705-s004.xlsx-Supp_table_S4_Gemcitabine-Unnamed_1
Caption: has been reported in our previous publication.20 Patient clinical characteristics are provided in Table **S1**  Click here for additional data file
Genes (33): LGI2 ACSL6 CDKN1A TUBA4A TNS1 TNFSF9 PTPN7 SPNS2 VASN WNT11 ZCCHC18 RASD1 RAET1G NPTX1 FN1 NEDD9 WNT4 CRHR1 FOSB CHST1 PMEL PPP1R16B CEBPA AQP3 SCN4B EGLN3 NR4A1 TMOD1 PRSS35 SHISA2 USH1G PRRT4 ITGA7

Column: CAM4-8-7705-s004.xlsx-Supp_table_S4_Gemcitabine-Unnamed_5
Caption: has been reported in our previous publication.20 Patient clinical characteristics are provided in Table **S1**  Click here for additional data file
Genes (28): RHCG NR4A1 BTG2 FAM111B CNN1 GADD45A ZNF829 DDIT3 TRPV4 EGR1 ZNF165 CCNE2 ATF3 ALOXE3 FOSL2 PDLIM3 SH2D5 CXCR4 DHRS9 ANKRD1 FOS CREB5 DUSP8 GPR3 FOSB DNAJC6 MAFF CA2

Column: CAM4-8-7705-s004.xlsx-Supp_table_S5_Genistein-Unnamed_1
Caption: has been reported in our previous publication.20 Patient clinical characteristics are provided in Table **S1**  Click here for additional data file
Genes (37): AP3B2 KIF20B FOS TRIP11 ZNF107 CDKN1A IFT74 GOLGA4 IL10RA EGR1 TENT5C CACNA1A VDR TSPAN31 ADTRP KRT15 EGLN3 KRT13 CD14 NUF2 ATRX NPL ASPM MIS18BP1 MUC1 CD22 NR4A1 ALDOC NGFR RND1 LUC7L3 ANKRD12 KLF5 NEMF ESCO1 PDIA2 SERPINI1

Column: CAM4-8-7705-s004.xlsx-Supp_table_S6_Gem_vs_GemGen-Unnamed_1
Caption: has been reported in our previous publication.20 Patient clinical characteristics are provided in Table **S1**  Click here for additional data file
Genes (40): SYBU TGFA DST SPNS2 BMP6 RSPH14 PTHLH CXCR4 UNC5B ANGPTL6 IL10RA SYT11 DGKG RAET1G MYCL CHAC1 NGFR CITED4 TRIM9 WNT9A VWA5A CSKMT AQP3 SYP PAG1 ITPKB RAPGEF3 PDE2A AQP11 KRT15 CPM NMRK1 NAV3 SERPINI1 CDC42EP5 OPN3 MROH8 ROPN1L FYN DNAAF8

Column: CAM4-8-7705-s004.xlsx-Supp_table_S6_Gem_vs_GemGen-Unnamed_5
Caption: has been reported in our previous publication.20 Patient clinical characteristics are provided in Table **S1**  Click here for additional data file
Genes (31): SLFN5 LYRM9 SLC30A3 ABCG1 MYCL DLL4 CD274 SELENBP1 CTF1 IL10RA DISP3 NGFR MFSD2A ALPK1 RND1 UNC5B NPPC SLC17A7 UPK1A CSKMT LBH AMDHD1 HPCAL4 TMEM86A ZDHHC11 DUSP4 CHST2 CASP10 DPF3 PRODH VWA5B2
